Paper: PMC9540316
Source: Rummagene, which extracts columns of genes from supplementary tables. Genes are given as human symbols even where the study used another organism, and not in the table's order.

Column: PCMR-35-369-s003.xlsx-D_MSK-IMPACT_PANEL-Gene_Name
Caption: = 6; 410: n = 24; and 468: n = 62; Table 1, Table **S1**  Table S1  Click here for additional data file
Genes (466): ABL1, ABRAXAS1, ACVR1, AGO2, AKT1, AKT2, AKT3, ALK, ALOX12B, AMER1, ANKRD11, APC, AR, ARAF, ARID1A, ARID1B, ARID2, ARID5B, ASXL1, ASXL2, ATM, ATR, ATRX, AURKA, AURKB, AXIN1, AXIN2, AXL, B2M, BABAM1, BAP1, BARD1, BBC3, BCL10, BCL2, BCL2L1, BCL2L11, BCL6, BCOR, BIRC3, BLM, BMPR1A, BRAF, BRCA1, BRCA2, BRD4, BRIP1, BTK, CALR, CARD11, CARM1, CASP8, CBFB, CBL, CCND1, CCND2, CCND3, CCNE1, CCNQ, CD274, CD276, CD79A, CD79B, CDC42, CDC73, CDH1, CDK12, CDK4, CDK6, CDK8, CDKN1A, CDKN1B, CDKN2B, CDKN2C, CEBPA, CENPA, CHEK1, CHEK2, CIC, COP1, CREBBP, CRKL, CRLF2, CSDE1, CSF1R, CSF3R, CTCF, CTLA4, CTNNB1, CUL3, CXCR4, CYLD, CYSLTR2, DAXX, DCUN1D1, DDR2, DICER1, DIS3, DNAJB1, DNMT1, DNMT3A, DNMT3B, DOT1L, DROSHA, DUSP4, E2F3, EED, EGFL7, EGFR, EIF1AX, EIF4A2, EIF4E, ELF3, ELOC, EP300, EPAS1, EPCAM, EPHA3, EPHA5, EPHA7, EPHB1, ERBB2, ERBB3, ERBB4, ERCC2, ERCC3, ERCC4, ERCC5, ERF, ERG, ERRFI1, ESR1, ETV1, ETV6, EZH1, EZH2, FANCA, FANCC, FAT1, FBXW7, FGF19, FGF3, FGF4, FGFR1, FGFR2, FGFR3, FGFR4, FH, FLCN, FLT1, FLT3, FLT4, FOXA1, FOXL2, FOXO1, FOXP1, FUBP1, FYN, GATA1, GATA2, GATA3, GLI1, GNA11, GNAQ, GNAS, GPS2, GREM1, GRIN2A, GSK3B, H1-2, H2BC5, H3-3A, H3-3B, H3-4, H3-5, H3C1, H3C10, H3C11, H3C12, H3C13, H3C14, H3C2, H3C3, H3C4, H3C6, H3C7, H3C8, HGF, HLA-A, HLA-B, HNF1A, HOXB13, HRAS, ICOSLG, ID3, IDH1, IDH2, IFNGR1, IGF1, IGF1R, IGF2, IKBKE, IKZF1, IL10, IL7R, INHA, INHBA, INPP4A, INPP4B, INPPL1, INSR, IRF4, IRS1, IRS2, JAK1, JAK2, JAK3, JUN, KDM5A, KDM5C, KDM6A, KDR, KEAP1, KIT, KLF4, KMT2A, KMT2B, KMT2C, KMT2D, KMT5A, KNSTRN, KRAS, LATS1, LATS2, LMO1, LYN, MALT1, MAP2K1, MAP2K2, MAP2K4, MAP3K1, MAP3K13, MAP3K14, MAPK1, MAPK3, MAPKAP1, MAX, MCL1, MDC1, MDM2, MDM4, MED12, MEF2B, MEN1, MET, MGA, MITF, MLH1, MPL, MRE11, MSH2, MSH3, MSH6, MSI1, MSI2, MST1, MST1R, MTOR, MUTYH, MYC, MYCL, MYCN, MYD88, MYOD1, NBN, NCOA3, NCOR1, NEGR1, NF1, NF2, NFE2L2, NFKBIA, NKX2-1, NKX3-1, NOTCH1, NOTCH2, NOTCH3, NOTCH4, NPM1, NRAS, NSD1, NSD2, NSD3, NTHL1, NTRK1, NTRK2, NTRK3, NUF2, NUP93, PAK1, PAK5, PALB2, PARP1, PAX5, PBRM1, PDCD1, PDCD1LG2, PDGFRA, PDGFRB, PDPK1, PGR, PHOX2B, PIK3C2G, PIK3C3, PIK3CA, PIK3CB, PIK3CD, PIK3CG, PIK3R1, PIK3R2, PIK3R3, PIM1, PLCG2, PLK2, PMAIP1, PMS1, PMS2, PNRC1, POLD1, POLE, PPARG, PPM1D, PPP2R1A, PPP4R2, PPP6C, PRDM1, PRDM14, PREX2, PRKAR1A, PRKCI, PRKD1, PRKN, PTCH1, PTEN, PTP4A1, PTPN11, PTPRD, PTPRS, PTPRT, RAB35, RAC1, RAC2, RAD21, RAD50, RAD51, RAD51B, RAD51C, RAD51D, RAD52, RAD54L, RAF1, RARA, RASA1, RB1, RBM10, RECQL, RECQL4, REL, RET, RHEB, RHOA, RICTOR, RIT1, RNF43, ROS1, RPS6KA4, RPS6KB2, RPTOR, RRAGC, RRAS, RRAS2, RTEL1, RUNX1, RXRA, RYBP, SDHA, SDHAF2, SDHB, SDHC, SDHD, SESN1, SESN2, SESN3, SETD2, SF3B1, SH2B3, SH2D1A, SHOC2, SHQ1, SLX4, SMAD2, SMAD3, SMAD4, SMARCA4, SMARCB1, SMARCD1, SMO, SMYD3, SOCS1, SOS1, SOX17, SOX2, SOX9, SPEN, SPOP, SPRED1, SRC, SRSF2, STAG2, STAT3, STAT5A, STAT5B, STK11, STK40, SUFU, SUZ12, SYK, TAP1, TAP2, TBX3, TCF3, TCF7L2, TEK, TENT5C, TERT, TET1, TET2, TGFBR1, TGFBR2, TMEM127, TMPRSS2, TNFAIP3, TNFRSF14, TOP1, TP53, TP53BP1, TP63, TRAF2, TRAF7, TSC1, TSC2, TSHR, U2AF1, UPF1, VEGFA, VHL, VTCN1, WHR1, WT1, WWTR1, XIAP, XPO1, XRCC2, YAP1, YES1, ZFHX3

Column: PCMR-35-369-s003.xlsx-G_MSK-IMPACT_Mutations-Hugo_Symbol
Caption: = 6; 410: n = 24; and 468: n = 62; Table 1, Table **S1**  Table S1  Click here for additional data file
Genes (130): ABRAXAS1, ANKRD11, APC, ARID2, ATRX, AURKB, AXIN2, AXL, B2M, BAP1, BARD1, BCL2L1, BCL6, BRAF, CASP8, CBL, CD79B, CDH1, CDK8, CDKN2A, CIC, COP1, CREBBP, CRLF2, CTCF, CTNNB1, CUL3, DICER1, EIF1AX, EP300, EPHB1, ERBB2, ERBB3, ERBB4, ERCC2, ERCC5, ERG, ETV1, FANCA, FAT1, FGF3, FGFR1, FGFR2, FGFR4, FH, FLT1, FLT4, FUBP1, GATA1, GATA3, GLI1, GRIN2A, H3C11, H3C2, HGF, HNF1A, HRAS, IGF1R, IKZF1, IL7R, INPPL1, IRS1, IRS2, JAK1, JAK3, JUN, KDM5A, KDM5C, KDR, KIT, KMT2A, KMT2C, KMT2D, KRAS, MAP2K2, MAP3K1, MCL1, MED12, MET, MGA, MSH6, MST1R, MUTYH, NCOA3, NF1, NF2, NFE2L2, NKX2-1, NOTCH1, NOTCH3, NRAS, NSD3, NTRK2, NTRK3, PIK3C2G, PIK3C3, PIK3CA, PIK3CB, PIK3CD, PIK3R1, PIK3R3, PIM1, PLCG2, PMS2, POLE, PREX2, PRKN, PTCH1, PTEN, PTPRS, PTPRT, RAC1, RAD50, RAD51B, RAF1, RPTOR, RXRA, SETD2, SF3B1, SMARCA4, SPRED1, TENT5C, TERT, TET2, TP53, TP53BP1, TP63, UPF1, VTCN1, ZFHX3

Column: PCMR-35-369-s003.xlsx-H_MSK-IMPACT_CNA-Gene
Caption: = 6; 410: n = 24; and 468: n = 62; Table 1, Table **S1**  Table S1  Click here for additional data file
Genes (267): ABL1, AGO2, AKT2, AKT3, ALOX12B, APC, ARAF, ARID1A, ARID1B, ARID2, ARID5B, ASXL1, ATM, ATR, AURKA, AURKB, AXIN2, AXL, B2M, BABAM1, BCL2, BCL2L1, BCL6, BCOR, BIRC3, BLM, BMPR1A, BRAF, BRCA2, BRIP1, CALR, CARD11, CARM1, CBL, CCND1, CCND2, CCND3, CCNE1, CD274, CD276, CD79A, CD79B, CDH1, CDK12, CDK4, CDK6, CDKN1A, CDKN1B, CDKN2A, CDKN2B, CEBPA, CHEK1, CIC, COP1, CRKL, CRLF2, CSF1R, CXCR4, DAXX, DDR2, DICER1, DIS3, DNMT1, DNMT3B, DROSHA, DUSP4, E2F3, EED, EIF1AX, ELF3, ELOC, EP300, EPHA5, ERBB2, ERBB3, ERCC5, ERF, ERRFI1, ETV1, ETV6, EZH2, FGF19, FGF3, FGF4, FGFR1, FGFR4, FH, FOXO1, FOXP1, FYN, GATA3, GLI1, GNA11, GNAS, GPS2, GREM1, GSK3B, H1-2, H2BC5, H3-3A, H3-3B, H3-5, H3C1, H3C10, H3C11, H3C12, H3C13, H3C14, H3C2, H3C3, H3C4, H3C6, H3C7, H3C8, HLA-A, HLA-B, HNF1A, IDH2, IGF1R, IKBKE, IL10, IL7R, INHBA, INPPL1, INSR, IRF4, JAK1, JAK2, JAK3, JUN, KDM5A, KDM6A, KDR, KEAP1, KIT, KMT2A, KMT2C, KMT2D, KMT5A, KNSTRN, KRAS, LYN, MALT1, MAP2K1, MAPK1, MCL1, MDC1, MDM2, MDM4, MEF2B, MGA, MITF, MLH1, MRE11, MTOR, MUTYH, MYC, MYCL, MYD88, MYOD1, NBN, NCOA3, NF1, NFKBIA, NKX2-1, NKX3-1, NOTCH2, NOTCH4, NPM1, NSD1, NSD3, NTRK1, NTRK3, NUF2, PAK1, PAK5, PARP1, PAX5, PDCD1, PDCD1LG2, PDGFRA, PGR, PHOX2B, PIK3C2G, PIK3CA, PIK3CD, PIK3CG, PIK3R2, PIM1, PLCG2, PMAIP1, PMS2, PNRC1, PPM1D, PPP2R1A, PRDM1, PRDM14, PREX2, PRKAR1A, PRKN, PTEN, PTP4A1, PTPN11, PTPRD, PTPRS, RAB35, RAC1, RAC2, RAD21, RAD50, RAD51, RAD51C, RAD52, RB1, RBM10, RECQL, RECQL4, RHEB, RICTOR, RIT1, RNF43, RPS6KB2, RRAS2, RTEL1, SDHA, SDHAF2, SDHB, SDHC, SDHD, SESN1, SESN2, SESN3, SMAD3, SMARCA4, SMARCB1, SMARCD1, SMO, SMYD3, SOX17, SOX2, SOX9, SPEN, SPRED1, SRC, SRSF2, STAT3, STAT5A, STK11, SUZ12, TAP1, TAP2, TBX3, TEK, TENT5C, TERT, TGFBR1, TP53, TP53BP1, TSC1, UPF1, VEGFA, VTCN1, WHR1, WT1, XRCC2, YAP1, ZFHX3

Column: PCMR-35-369-s003.xlsx-I_SMG-Unnamed_1
Caption: = 6; 410: n = 24; and 468: n = 62; Table 1, Table **S1**  Table S1  Click here for additional data file
Genes (5): BRAF, KIT, NRAS, PTEN, TYRP1
